Gene lists read by software from the paper's tables and supplementary files (Rummagene). Names were converted to human gene symbols, whatever the organism studied; row order is not kept.

Genes (7): CBLC EGFR ERBB2 FOXO6 ITGB1 MAPK1 TLR2
Column: fgene-10-00575.nxml--Gene
Caption: TGF-β1 induction and to 0 those downregulated by this stimulus (Mishra et al., 2017) (**Table 3**)  Theoretical mesenchymal states determined for the A549 and Panc1 cell linesBAMB1CBLCEGFRERBB2ITGB1MAPK1TLR2

Genes (6): CBLC EGFR ERBB2 ITGB1 MAPK1 TLR2
Column: fgene-10-00575.nxml--Unnamed_0

Paper: PMC6598594
